Paper: PMC10256139
Source: Rummagene, which extracts columns of genes from supplementary tables. Genes are given as human symbols even where the study used another organism, and not in the table's order.

Column: v1.xml-Table_3-Gene
Genes (8): KMT2C, SETD1A, KMT2E, SETD1B, ASH1L, KMT2A, KMT2B, KMT2D
